Gene lists read by software from the paper's tables and supplementary files (Rummagene). Names were converted to human gene symbols, whatever the organism studied; row order is not kept.

Genes (5): C2, C3, C4A, C5, SLC10A7
Column: 12913_2019_Article_4051.nxml--Participant_reference
Caption: with the child with DLD would make the ‘effort’ to listen to them (Table **6**)  Quotes from the dataset related to theme 2T2P8C3C5P7C2C4C1

Paper: PMC6466713
